Source: Rummagene, which extracts columns of genes from supplementary tables. Genes are given as human symbols even where the study used another organism, and not in the table's order.

Genes (104): IL17RB, CXCL10, CHST14, GDF11, PIK3C2G, TGFB3, MMP9, FETUB, IL10, IL20, MAP2K6, IL13, VCL, CAVIN4, TNFRSF11A, EXOSC10, IL5, VCAM1, IL17A, CSF2, INAVA, CXCL8, ANO1, MAP6, COL6A1, SEC24C, TNFSF13, FAM81A, MMP10, CCNI2, PLPP1, KCNB2, DSC3, ELANE, SELE, IFNG, IL2RA, KITLG, SLC39A2, TSPYL4, PRR16, APOA1, CEBPA, CASP1, CCL2, MEX3B, NAPSA, CCL11, UCMA, TNFSF13B, IL24, ECM1, IL26, SGK1, CARD8, RBBP6, AGER, FGA, IL6, TGFA, EPB41L5, CHIT1, IL12B, CENPF, IL7, VEGFA, IL33, WHAMM, UBE2O, SPP1, MMP1, IDO1, CCDC85C, CSF1, ANOS1, CASP8, IL21, NGF, TNFRSF11B, TLR2, IL22RA1, IL10RA, MMP13, BGLAP, S100A12, TNF, MMP7, CCL23, FILIP1, SLC11A1, TSLP, IL1B, PYCARD, LEP, HTRA1, ZNF618, CD5, KIF15, IL4, CX3CL1, IL18, SOST, TNFSF10, CXCL9
Column: 13075_2019_2066_MOESM2_ESM.docx-0-Gene_name; 13075_2019_2066_MOESM2_ESM.docx-0-ENSG_id
Caption: analysis, leaving 153 HPA antibodies and 107 unique proteins for further analysis (Additional file **2**)  Additional file 2: Table S2. List of the included 153 antibodies detecting 107 different proteins, their corresponding gene name, gene descriptions, ENSG id, and p-values from the multifactorial linear regression for the three two-group comparisons

Paper: PMC6915963
